Source: Rummagene, which extracts columns of genes from supplementary tables. Genes are given as human symbols even where the study used another organism, and not in the table's order.

Genes (6): CD19 CEACAM8 CD14 NCAM1 CD8A CD4
Column: blood-2008-06-162958_TableS1.xls-TableS1-Unnamed_2
Caption: [Supplemental Appendix, Tables, and Figure]

Genes (39): GAL3ST4 PRKCA TSHZ2 IL6ST MAN1C1 AQP3 TSPAN18 CRIP2 RTKN2 DUSP4 CTLA4 ADTRP MEOX1 ICOS AXIN2 TRAT1 FBXL16 HPCAL4 MAL FBLN7 PI16 CHN1 EDAR PLEKHG5 LGALS3BP FAM153A HKDC1 IL2RA CD40LG VSIG1 ISM1 EPHX2 INPP4B CMTM8 MB21D2 TCEA3 WNT7A DPP4 ANK3
Column: blood-2008-06-162958_TableS5.xls-specific-CD4-Ensembl_Gene_ID
Caption: [Supplemental Appendix, Tables, and Figure]

Genes (39): TSHZ2 MB21D2 WNT7A TRAT1 PLEKHG5 LGALS3BP HKDC1 EDAR CRIP2 MAN1C1 PI16 AXIN2 HPCAL4 TCEA3 RTKN2 MEOX1 GAL3ST4 DPP4 PRKCA TSPAN18 ADTRP CTLA4 SGPP2 INPP4B IL2RA ISM1 EPHX2 CMTM8 CD40LG VSIG1 MAL AQP3 FHIT ANK3 CHN1 IL6ST ICOS FBXL16 DUSP4
Column: blood-2008-06-162958_TableS5.xls-specific-CD4-External_Gene_ID
Caption: [Supplemental Appendix, Tables, and Figure]

Genes (168): RNF213 CACNA2D4 NETO2 NLRP3 FOLR2 TDRD9 ADAM15 MS4A7 TTYH2 MAFB GPER1 CTSZ NRG1 KIAA0930 APLP2 C1QA VENTX RASSF4 TRPV4 DPYD EMILIN2 NAGA SASH1 SAT2 TMEM205 NAAA SGK3 FOSB CCDC88A MYOF CD1B EHD4 ADGRA2 SLC36A4 SCARB2 ERICH1 GPBAR1 LGALS2 SMPDL3A TMED7 HTRA1 DHRS4 HMOX1 OAS1 BATF3 MARCO SLC7A7 CALML4 MTMR11 TPP1 EPB41L3 SLC2A9 TGFBI DAGLA ADA2 CTSB SMARCD3 TMEM176A TBC1D2 SMCO4 PLXNB2 CLEC3B OTULINL CD1D C1QB SHTN1 TMEM51 RRAS RPS6KA4 CD68 SUMF1 FCN1 CXCL10 CYBB ACOX2 ANKRD33 KLF4 DPYSL2 FLVCR2 HEXB MS4A6A FZD2 CPVL PRAM1 TTYH3 C1orf54 ASB13 CYP1B1 SLC24A4 COMMD9 KCTD12 CES1 LILRB1 CD86 TCN2 ZDHHC1 LYZ DHRS4L2 FXYD6 ASGR1 MS4A14 FUCA1 IL15 CPNE8 SLC46A2 SCPEP1 TYMP ANXA5 CTSH SLC37A2 MPEG1 CCR2 P2RX7 CACNA2D3 FZD1 ANXA2 EMP1 ZFHX3 RIN2 STAB1 CD14 RIN1 TBC1D8 ASGR2 SLC27A1 KLF10 OAF GPR35 NFE2L3 CD300C ZNF503 FPR3 ARSD CD33 GRN SLITRK4 SLC29A3 LRP1 ALDH2 FAM20C SERPINB8 EXT1 SAMD4A ANKRD50 AP1S2 VCAN CYP2S1 USP6 MACROH2A1 CD163 HNMT CSF1R MAN2B1 ZDHHC7 PID1 PLA2G7 FBN2 CLEC10A CD93 TPPP3 OLFM1 DUSP3 ZNF385A RTN1 KLF11 ADAP2 CST3 GASK1B
Column: blood-2008-06-162958_TableS5.xls-specific-CD14-Ensembl_Gene_ID
Caption: [Supplemental Appendix, Tables, and Figure]

Genes (174): SMARCD3 NRG1 GAS7 SLC27A1 FZD2 LGALS2 CES1 DPYD TCN2 CD1B SCPEP1 ZDHHC7 TMEM176A CACNA2D3 ADGRA2 CD1D ACOX2 LYZ MAN2B1 SCARB2 APLP2 FPR3 PLXNB2 DUSP3 HOMER3 VENTX NAGA SLC37A2 EHD4 SLC46A2 CTSH RASSF4 TMEM51 CYP1B1 ASGR1 SLC2A9 ANXA5 HEXB CLEC3B HMOX1 CXCL10 SHTN1 S1PR3 DHRS4L2 ZFHX3 KLF11 CCDC88A ADAM15 CD33 CACNA2D4 USP6 FUCA1 ARSD SLC36A4 ZNF385A ANG IL15 SAMD4A MTMR11 CD93 EMILIN2 SLC7A7 SUMF1 TGFBI SMPDL3A DPYSL2 SAT2 TBC1D8 PID1 ZNF703 TNFSF13 CYP2S1 CD163 GPER1 ADAP2 FOLR2 DHRS4 CLEC6A EPB41L3 TTYH2 CLDN23 CSF1R FXYD6 FZD1 ADA2 CST3 CTSB SLITRK4 CD68 GRN GASK1B OAF VCAN KLF10 CLEC10A SASH1 CALML4 AP1S2 CTSZ EXT1 MS4A7 CEBPA MARCO C1QB ALDH2 CPNE8 RNF213 TICAM2 RTN1 KIAA0930 TBC1D2 P2RX7 CYBB KLF4 PLD3 SMCO4 ASB13 HNMT MYOF CRTAP FCN1 FOSB RPS6KA4 RIN2 FBN2 CD300C EMP1 CPVL ZNF503 ZDHHC1 SLC24A4 CCR2 LILRB1 PLA2G7 FAM20C PRAM1 LRP1 ANKRD50 HTRA1 STAB1 FLVCR2 IFI30 DAGLA TPP1 ASGR2 SLC29A3 ERICH1 SGK3 NFE2L3 CD86 TDRD9 ANKRD33 NAAA CD14 KCTD12 RIN1 NLRP3 MAFB MACROH2A1 OAS1 C1QA LGALS3 SERPINB8 TRPV4 GPR35 NETO2 OTULINL MS4A6A RRAS OLFM1 C1orf54 COMMD9 GPBAR1 TTYH3
Column: blood-2008-06-162958_TableS5.xls-specific-CD14-External_Gene_ID
Caption: [Supplemental Appendix, Tables, and Figure]

Genes (160): FCMR ADK LHPP GUCD1 PALM2AKAP2 AFF3 KCNG1 CD1C IL4R BCAS4 GPR18 MOXD1 RNGTT TNFRSF13C TCL1A BANK1 JCHAIN BCL11A TSPAN3 POLD4 MS4A1 BEND5 PLEKHG1 PTPRO UVRAG GNG7 IFT57 UGT8 DENND5B CPNE5 NT5E FCRL1 LOC124903372 SYPL1 ARHGAP17 FCER2 ITM2C VPREB3 CD72 COL4A4 SEL1L3 PARM1 MTARC2 SLC6A16 FCRL5 SYVN1 GLDC RALGPS2 CCDC191 UBE2J1 CD200 FCRL2 TLR10 COBLL1 ELL3 CD79B KMO KLHL14 CD83 GSDME CDHR3 STAG3 CD37 ACBD3 FCGR2B FAM167A CD40 ZNF154 OPN3 TSPAN13 RAB30 ABCB4 DUS2 BLK CYB561A3 ZNF532 P2RX5 HLA-DQA1 NAPSA SDK2 PPM1K ZBTB32 SLC38A11 IRF8 TMEM156 IRF4 PLPP5 SLC2A5 TNFRSF17 RP9 CDK14 PTPRK EBI3 BACH2 ZNF395 CLMB HIP1R LARGE1 E2F5 ID3 SYBU BLNK BTLA CNFN SNX25 STAP1 SGCE DNASE1L3 CNTNAP2 CDCA7L OSBPL10 SSPN PNOC CR2 TEAD2 SMIM14 VAV2 ZDHHC23 ILDR1 SETBP1 CCR6 CD19 PLEKHF2 FCRLA POU2AF1 QRSL1 PKIG EZR ADAM28 DBNDD1 UGT2B17 SNX22 SP140 HVCN1 SYT17 RUBCNL CAMK1G AIM2 ZNF296 BLOC1S5 EAF2 NIBAN3 FCRL3 PRKCE PMEPA1 STEAP1 CD79A ARHGAP24 GGA2 SWAP70 CD22 TCF4 GPM6A RHPN2 PAOX HLA-DOA CXCR5 GNG3 FAM3C ZCCHC7
Column: blood-2008-06-162958_TableS5.xls-specific-CD19-Ensembl_Gene_ID
Caption: [Supplemental Appendix, Tables, and Figure]

Genes (163): ID3 GLDC EZR POLD4 UGT2B17 UGT8 FAM167A CD86 NAPSA FCRL3 VAV2 AIM2 HLA-DOA TNFRSF17 GGA2 SYVN1 LARGE1 STEAP1 DNASE1L3 CNFN IFT57 SLC6A16 GUCD1 CD200 CAMK1G P2RX5 GPM6A AFF3 GNG3 EBI3 CD19 ZNF532 TSPAN3 FCMR IL4R ILDR1 CDK14 CNTNAP2 PTPRO BEND5 KLHL14 SNX25 CYB561A3 ZCCHC7 PALM2AKAP2 CPNE5 FCER2 ABCB4 BANK1 KCNG1 RUBCNL IRF4 UVRAG ZBTB32 IRF8 SLC2A5 PNOC FCRLA SGCE ZNF296 ADK BLNK RAB30 GPR18 HLA-DQB1 CD72 TSPAN13 TCL1B HLA-DQA1 TEAD2 SETBP1 OPN3 FAM3C EAF2 BLK SAV1 ST6GAL1 TMEM156 BCL11A GNG7 ZNF154 TXNDC5 EBF1 ADAM28 FCRL2 CDCA7L JCHAIN RHPN2 HVCN1 FCRL5 TNFRSF13B COL4A4 CD22 KMO CR2 TCF4 ARHGAP24 MS4A1 PRKCE SNX29 HIP1R DUS2 TNFRSF13C ARHGAP17 TLR10 GSDME MOXD1 PTPRK BACH2 PLEKHF2 RNGTT RALGPS2 SYT17 SNX22 CD79B VPREB3 ACBD3 CCR6 CCDC191 E2F5 ZDHHC23 ITPR1 FCRL1 POU2AF1 DBNDD1 SDK2 BTLA ITM2C MTARC2 NIBAN3 PAOX PLEKHA2 PLEKHG1 ELL3 SP140 PMEPA1 CD83 SSPN NT5E RP9 SMIM14 COBLL1 TCL1A CD40 CD37 STAG3 CSNK1G3 FBXO16 CD79A SPIB OSBPL10 SYPL1 CD1C PPM1K HLA-DOB PKIG CXCR5 CLMB PLPP5 FCGR2B BCAS4 QRSL1 UBE2J1
Column: blood-2008-06-162958_TableS5.xls-specific-CD19-External_Gene_ID
Caption: [Supplemental Appendix, Tables, and Figure]

Genes (56): IGFBP7 MMP23B ASCL2 FGFBP2 ZBTB16 LINGO2 IL2RB BNC2 S1PR5 CMKLR1 PDZD4 KLRC1 OSBPL5 FASLG LIM2 ADGRG1 FEZ1 CD247 GNLY KLRC3 AKR1C3 GK5 PTGDR NCR1 PDGFD CLIC3 NMUR1 COLQ CX3CR1 KIR2DL4 NCAM1 IL12RB2 ADAMTS1 PRSS23 LAIR2 TSPOAP1 COL13A1 PRF1 CD160 ARK2C KIR2DL1 KLRF1 TKTL1 HOPX C1orf21 PTGDS SPON2 PLEKHF1 KIR3DL1 GZMB MYOM2 KLRD1 SH2D1B TTC38 LDB2 PDGFRB
Column: blood-2008-06-162958_TableS5.xls-specific-CD56-Ensembl_Gene_ID
Caption: [Supplemental Appendix, Tables, and Figure]

Genes (63): KLRD1 ZBTB16 NCR1 AKR1C3 LIM2 SPON2 C1orf21 IL2RB LDB2 S1PR5 CCL3L3 FGFBP2 CLIC3 PDZD4 MMP23B FASLG CCL4 CCL3 GNLY CMKLR1 MYOM2 SH2D1B GZMB KLRF1 KLRC3 SGSM1 CD160 ADAMTS1 BNC2 COLQ SPTSSB PTGDS IL12RB2 TSPOAP1 LAIR2 KIR3DL1 PDGFD CCL4L2 GK5 TKTL1 IGFBP7 PTGDR NMUR1 CCL4L1 CD247 CCL3L1 COL13A1 CX3CR1 LINGO2 KLRC1 OSBPL5 CHST12 KIR2DL4 FEZ1 NCAM1 ASCL2 KIR3DL2 PRSS23 KIR2DL1 PRF1 PLEKHF1 ADGRG1 PDGFRB
Column: blood-2008-06-162958_TableS5.xls-specific-CD56-External_Gene_ID
Caption: [Supplemental Appendix, Tables, and Figure]

Genes (627): LYSMD2 HSH2D SPNS3 OASL CCDC126 RAB3D XKR3 RRM2B LAMTOR4 PRKCZ PIAS1 SLC6A6 TMIGD3 KCNJ15 VNN2 TNFSF14 H3-5 GNAI3 TRPM6 WLS ELANE SPI1 SLC12A6 NEDD9 CYB5R4 NHSL2 ITM2B ST8SIA4 RRAGD NSUN7 LTF RAD21 TALDO1 MBOAT7 BASP1 MYADM OSM H1-2 DPEP2 LMTK1 FLOT1 ZNF646 CCDC146 ADGRE1 USP15 SLC2A14 ADGRG3 ROPN1L XKR8 TRERF1 RPS6KA5 RBM47 CREB5 CDIPT TNFRSF10C FRAT1 TMEM140 ABTB1 FOXO4 VASP TRIM21 LRRK2 STK40 IL13RA1 ZNF217 ABHD3 CXCR1 CDS2 CEACAM3 CNTNAP3 DNAJC25 OR52K2 SSH3 RHOG USP49 NABP1 TRANK1 NFIL3 KLF6 CLC BTNL8 ACSL1 HELZ2 HERC5 IFIT2 PLPPR2 RPGR OXER1 TGFA DHX34 ELAPOR1 RBM23 C5AR2 CEACAM1 ASAP1 ZFAND3 HSPA6 UBAP1 IL5RA HBP1 PPP1R3B GABARAPL2 SGK1 PYGL ADAM8 RASSF3 CCNDBP1 OSBPL8 ATG16L2 CALCOCO1 SH3BP5L ZER1 ZNF641 TP53INP2 ELOVL5 RAPGEF6 CEP63 TCP11L2 DTX2 MSRB1 FRY SLPI KATNBL1 CSF2RB KLHL2 ALOX5AP RGS14 NUP50 RESF1 YIPF3 MOB3A RFLNB FLOT2 CCNJL ICAM3 DNAJC3 PRRG4 CSF2RA AMD1 ARHGAP26 SMAP2 TOPORS IMPA2 ATOSB QPCT JPT1 NECAP1 PGLYRP1 F2RL1 ANKRD22 MAP2K3 MMP9 DEDD2 RNF31 TRIB1 KIF1B PEAK3 CD46 CTBS HLX SLC16A3 IRF2 NOTCH4 MTMR3 CASP5 ERO1A LITAF TSC22D3 ARRDC3 RTF2 NCF4 OAZ2 PHF20L1 ABCA1 IL6R ARFIP1 ADGRE5 UBE2B RNASE3 KIF27 C3orf62 PI3 TFE3 IKBIP IL1R2 ZNF438 ZNFX1 STAT3 LRG1 LPGAT1 CDH2 NUAK2 MIDN NSFL1C DEFA1 FNDC3B NAMPT DEFA4 ITPRIP GK ACOX1 MBD6 HTR3B USP32 HIP1 SSH2 DEF8 RNF145 OSGIN2 PACSIN2 CANT1 B4GALT5 ADAR TMEM273 DOCK5 PARP9 SULT1B1 ZBTB34 NOTCH1 ABR RPGRIP1 LSP1 NRBF2 TLR1 CHSY1 TLE3 CTSG COP1 SIRPD TGM3 PDLIM7 TUT7 XPO6 IDS CPD UBR2 TNFRSF9 MXD1 ARG1 BCL3 FHL3 BAZ2B RNF19B SLC25A44 TMEM120A CIRSR RIGI MED13L ERGIC1 CASC3 RAF1 CXCL14 C1RL MPZL1 CHST15 LOC400499 ARID4A PTGDR2 SLCO3A1 EP300 FFAR2 CASP8 NUMB NIBAN1 HES4 MPPE1 ARHGAP27 KIAA0232 IDO1 SBNO2 RMND5A CYTH4 GSK3B DSC2 ARID3A CCN3 RNF149 RIPOR2 TMEM71 MME UPF1 CEACAM6 LAMP2 ADGRE3 POLB SELL NTNG2 PPP1R12A PLXNC1 AOC1 CFLAR ZDHHC18 UBN1 TNFAIP6 NCF2 EPHB1 NECAB2 SLC2A11 GMIP TSEN34 CAPN15 HERC3 SRPK2 MINAR1 ARAP1 SMPD3 PAK2 HLA-C KMT2C CSF3R APBB1IP TNFRSF10B IFNAR2 CPPED1 MAX ST3GAL6 MAP7D1 PPCDC CDA ZNF398 CD55 SIRPB1 ZBTB48 USB1 ADGRE2 CMTM2 DGCR2 YPEL3 NADK CEP19 ARAP3 NDEL1 BCL6 ADM LRRFIP1 OR10G3 ITPK1 LYST BMX MCL1 KRT23 TREM1 HTATIP2 GAB2 ARHGAP9 SLC19A1 RASSF2 TNFAIP2 IFITM2 PIGB FPR2 CR1 CREBRF ALPL SLC15A4 NBN NCF1 BKGD TFF3 BPI BLZF1 PRKAR1A PPP1R3D RFFL MAK LST1 FAM174A LIMK2 MINDY1 OLIG2 CYP4F12 VSTM1 ELL PELI1 ZNF281 OSBPL2 H2AC6 KBTBD7 BCL10 SLK OTX1 IRF1 SLC22A4 P2RY13 NINJ1 HECW2 HAPSTR1 ANPEP ABCG1 FRAT2 ELF2 IRAG2 NCOA1 H2AC20 CDC42EP2 LPCAT2 CCDC186 RALB KCNJ2 LRP10 LIN7A CHST7 CAT GLT1D1 RAB11FIP1 C16orf54 PAPSS1 PGAP6 IGF2R MOSPD2 TNNI2 PRMT2IP TRIM9 PPP4R1 MX2 RGS2 IGSF6 RALGAPA2 PYROXD2 VPS8 CCNG2 TNFRSF1A TREML2 ZNF701 BAZ1A TMEM88 THBD IFNAR1 CXCL6 MAPK3 THBS4 ST3GAL4 CXCL8 RNF13 PINK1 GCA IFIT1 FUT7 SPAG9 RSAD2 IL17RA IL1B SH3GLB1 S100A11 SLA REPS2 OGFRL1 RFX2 BEST1 CHMP2A C5AR1 RNASET2 EEPD1 BANP PTEN CYRIA DYSF RAB33B PDK3 TNIP1 QTGAL HAL TDP2 CCR1 AGO4 SORL1 FPR1 CAMK1D PREX1 INKA2 LGALS12 IL1RAP ULK1 SOS2 TAGLN2 FAS TMCC3 PADI2 GBP6 BTN2A1 TPST1 CABIN1 G0S2 MYO1F MLF2 RAB43 FBXL13 S100P ANP32A ARHGEF40 PCNX1 CNTNAP3B UBE2R2 SP110 CEBPB MAP2K4 RBPJ MAGT1 B9D2 KAT8 TMEM154 HYCC2 SYN2 ZRANB1 TRIM39 RNF24 DHRSX HSPA1A OLR1 PBX2 CAMK2G TLR6 NDE1 TM6SF1 PCTP PIK3CD IFRD1 HIF1A APOBR WIPF2 TMUB2 WDR26 ZNF746 TMEM236 FAM8A1 FCGR2A CNEP1R1 PPP1R18 RIT1 ISG15 DENND3 MS4A3 MNDA ST6GALNAC2 MMP8 TCN1 BCL2A1 ANXA3 VMP1 PKN2 PSG9 GNAQ PRSS33 CSRNP1 HSD17B7 ABTB2 NLRP12 MAP3K2 IFIT3 BCLAF3 MMP25 ANXA11 FCGR3B F11R P2RY14 ADIPOR1 RICTOR MEGF9 EVI2B R3HDM4 HCK ATG2A MPZL3 SIRPA ZNF18 FAM53C CRK SDCBP EGLN1 USP6 MANSC1 CACNG6 CCR3 GHRL STEAP4 AQP9 SYNJ1 MARK2 H2BC5 REM2 SVIL TSPAN2 DAPK2 TBL1X ZNF33A JAML SCYL1 GDPD3 TBC1D14 SUSD6 USP10 RNASEL B3GNT8 STX3 PTAFR PLAGL1 PIGX DGAT2 PTGS2 CHIC2 PFKFB4 EIF2AK2 CYSTM1 PROK2 LY96 OSER1 ALOX15 MTHFS ARSA CASS4 KDM4B CA4 CLEC4E TLE4 CAMP CEBPE SIPA1L2 PHF21A DPEP3 GNB2 STXBP3 CXCR2 MAPK14 HSDL2 PHC2 DDIT3 RGL4
Column: blood-2008-06-162958_TableS5.xls-specific-CD66b-Ensembl_Gene_ID
Caption: [Supplemental Appendix, Tables, and Figure]

Genes (650): RFFL UBE2R2 STARD10 GABARAPL2 NABP1 MGAM GLT1D1 CFLAR ABCA1 LNPEP LITAF SGK1 FRY HSD17B7 PYGL WIPF2 SPAG9 TNFRSF1A NADK ZNF641 UBE2B PHC2 NUMB MARK2 ABTB2 ZNF281 PPP1R12A PDLIM7 KBTBD7 PARP9 RPGR OSBPL8 MYO1F FFAR2 H2AC7 PRMT2IP CCPG1 PCTP NECAP1 DDOST RNF149 BAZ1A CEP19 NLRP12 AMD1 LYN SLC45A4 PLEKHO2 CAMP SSH2 HTATIP2 BCL6 OSM BTN2A1 TAGLN2 CASP5 MCL1 ARID3A RNF19B SORL1 RIPOR2 PSG9 P2RY14 DYSF CSF3R DAPK2 ZBTB48 SEC14L1 HLA-C ELF2 SLC15A4 CCDC186 ARG1 BKGD SIRPB1 DNAJC3 CASS4 SCYL1 SIRPD RTF2 RAF1 IMPA2 IDO1 IFIT1 SEMA4D MED13L HIP1 ADGRE3 IL1B ADAM8 PAPSS1 ZBED1 CD46 MAX GMFG ABTB1 MYADM DGAT2 NAMPT OASL TNIP1 FCGR2A USP15 STAT3 RBPJ NBN SDCBP IDS BMX TMCC3 SIRPA MAP7D1 YPEL3 RAB11FIP1 APBB1IP USP6 AGO4 NCF2 IFIT3 RHOT1 CARD8 FAM174A ALPL STXBP3 HAL RPGRIP1 RIT1 CAPNS2 SLA MAP2K4 ABHD3 SIPA1L2 OAZ2 NEDD9 ARHGAP25 TBL1X H2AC18 RHOG RGS2 SPI1 ARID4A HAPSTR1 FOXO4 SSH3 CHST7 THBS4 CCR1 AQP9 CMTM2 IFITM2 PINK1 RMND5A SLC2A3 BASP1 CXCL1 TNFRSF10C ABHD2 F11R ANP32A PBX2 LY96 TMEM273 BEST1 UBN1 NIBAN1 OTX1 SLC16A5 GAB2 GNG10 IL1RAP ACSL1 LYST ZER1 PAK2 DPEP2 TNFAIP2 ADGRE1 CHMP2A ITPRIP MX2 PTAFR UBR2 CALCOCO1 PRKCZ CR1 LST1 HSPA1A PIGB FLOT1 GMIP BLZF1 CKLF PSG11 RBM23 HERC5 PPP1R3D LYSMD2 RESF1 CCNG2 PCNX1 SIGLEC10 MAPK14 GDPD3 RFX2 OGFRL1 ORM2 PIK3CD SLC6A6 BIN3 RASSF2 SLC25A44 LILRB3 DPEP3 TRIB1 LRG1 CYSTM1 LRP10 IFNAR1 TP53INP2 RALB CHIC2 OLR1 CAT GCA REM2 RAPGEF6 SYNJ1 POLR2J2 NOTCH1 IL17RA FHL3 ULK1 TFF3 SLPI JPT1 MIDN DEDD2 SELL PKN2 CEACAM3 GNAI3 ZNF20 RAB33B ALOX15 ZNF398 CXCL6 LPGAT1 CCNJL SH3GLB1 PIGX MMP25 RRM2B RRAGD C3orf62 NSUN7 CASP8 CCNDBP1 TMEM236 HBP1 OXER1 BCL10 PPP2R2A ADM TRERF1 WDR26 KCNJ2 DEFA3 ASAP1 NTNG2 RNASE3 CWC25 BANP SLC19A1 CYRIA TOPORS INKA2 NDE1 PI3 ST3GAL6 KRT23 TCP11L2 ZNFX1 NDEL1 ABR RAB3D VMP1 CDH2 ANKRD22 BTNL8 CANT1 F2RL1 HCK VASP PEAK3 RAB43 OSBPL2 DEFA4 GSK3B TRIM21 MAP2K3 ZNF217 TPST1 EP300 CA4 ROPN1L KLF6 CSF2RA TNFSF14 CHSY1 COP1 BPI C1RL KCNJ15 SLC16A3 RALBP1 CYP4F12 CXCR2 ZNF350 H2AC19 CYB5R4 GHRL TRIM39 ST8SIA4 CRK ELANE IGSF6 HCAR3 S100A11 PPP4R1 MOSPD2 LTF EIF2AK2 RNF145 YIPF3 ALOX5AP PADI2 FOXO3 ANKRD13D SP110 FPR2 CXCL14 DHRS9 ARAP3 ATOSB SOS2 TRIM9 CPD NINJ1 CLC RNF24 RAP1A FAS SLC22A4 CNEP1R1 CASC3 PRKAR1A DTX2 TDP2 IRF9 IL5RA CSNK1G2 PTGS2 IFIT2 HSPA6 C5AR2 IL6R IGF2R TLR1 ANXA3 ATG16L2 MME XPO6 USB1 ARFIP1 KIF27 VSTM1 ZNF746 TBC1D14 CSF2RB SUSD6 GK MINDY1 MAPK3 CEACAM8 KIF1B NOTCH4 MEGF9 PRR13 PYROXD2 RFLNB NCF1 SVIL TNNI2 MTHFS CREB5 LAMP2 CEBPE ELL CEACAM1 CCDC126 ARHGAP9 CLEC4E CDA PHF21A MMP9 CXCL8 MAP3K2 PSG1 H1-2 IRF1 LRRK2 ZNF324 IFNAR2 R3HDM4 BAZ2B TGFA ST6GALNAC2 PLXNC1 PPCDC ARRDC3 P2RY13 CDS2 RNASET2 RNASEL C5AR1 MBD6 FRAT1 IRAG2 XKR3 POLB ABCG1 CDC42EP2 PSG3 BCL3 UBAP1 TNFRSF9 FAM53C LSP1 TLR6 FRAT2 QPCT ST3GAL4 CCL23 HES4 PSG2 ERO1A PGLYRP1 NSFL1C IL1RN PRSS33 ELAPOR1 JAML FCGR3B TFE3 IRF2 ZNF438 HCAR2 CTSG RASSF3 MS4A3 TLE3 SLCO3A1 LMTK1 REPS2 ZNF18 SLC12A6 ZDHHC18 TALDO1 TMEM154 G0S2 TREML2 ARSA ELOVL5 TMEM71 SULT1B1 OR52K2 HSDL2 CSRNP1 BCLAF3 TSEN34 TMEM88 ZBTB34 TMEM140 VNN2 LIN7A TM6SF1 OR10G3 XKR8 ERGIC1 CEP63 KAT8 TNFAIP6 TSC22D3 SCRT2 VPS8 BCL2A1 SMPD3 ZFAND3 TMUB2 MPZL1 SMAP2 LIMK2 RIGI C16orf54 SLK EVI2B RAD21 CNTNAP3B PLAGL1 CAMK1D FLOT2 CAMK2G KREMEN1 ITM2B TREM1 KMT2C MNDA SYN2 FUT7 USP32 ORM1 IRAG1 NUAK2 PIAS1 MBOAT7 RNF103 CDIPT SH3BP5L WDFY3 LGALS12 ADGRG3 ADORA3 PPP1R18 KATNBL1 IFRD1 DGCR2 ANTXR2 CD55 RALGAPA2 USP49 CEBPB HSH2D OSGIN2 SMCHD1 B3GNT8 HIF1A LRRFIP1 HYCC2 PRRG4 TNFRSF10B GNAQ MAK CTBS PACSIN2 NCOA1 MTMR3 RSAD2 MLF2 QTGAL IL13RA1 ADAR ZNF33A CACNG6 ICAM3 USP10 RPS6KA5 ARHGAP26 MOB3A STX3 LPCAT2 PHOSPHO1 MMP8 SBNO2 CYTH4 ANXA11 WLS KLHL2 SLC2A11 HTR3B PPP1R3B SPNS3 H2AC20 GNB2 TLE4 TGM3 SIGLEC5 GBP6 DSC2 SRPK2 HERC3 FBXL13 CDKN2D TUT7 TRPM6 TSPAN2 ACOX1 STK40 NUP50 PHF20L1 CCR3 MANSC1 ZNF701 CAPN15 IL1R2 HECW2 PDK3 DACH1 B4GALT5 DHX34 OLIG2 RGS14 ANPEP FAM8A1 RNF13 CNTNAP3 UPF1 MXD1 PGAP6 TCN1 NECAB2 EGLN1 DENND3 MSRB1 PELI1 THBD ADIPOR1 KDM4B S100P PTGDR2 CEACAM6 ZRANB1 PANX2 ADGRE2 H3C4 NCF4 FNDC3B DDIT3 NFIL3 MPPE1 ISG15 ZNF646 OSER1 H2AC6 SOD2 NRBF2 PFKFB4 CYP4F3 ITPK1 PROK2 FPR1
Column: blood-2008-06-162958_TableS5.xls-specific-CD66b-External_Gene_ID
Caption: [Supplemental Appendix, Tables, and Figure]

Genes (273): HEBP1 MPST HPS1 TPSB2 MINDY4 MARCHF3 MEIOB MUC1 TLCD4 FECH SPRED2 SLC2A1 EPB42 APOE RHD SPATA9 ELL2 TMEM74B RARRES1 GYPE HBA2 SREBF1 DNAJA4 TRIM10 HIC2 MYL4 ENPP3 ESPN TSPAN17 GFUS PLVAP UROS HBQ1 RAB3IL1 ATP1B2 SACK1A TPSAB1 GYPC PRG2 PIK3R2 SLC11A2 SEC22C STRADB LEPR ACSBG1 B9D1 ERMAP ALS2 SLC6A9 DYRK3 MYB TMEM14C HBZ ESRRG OSBPL6 RFESD FRMD4A REXO5 CLCN3 SLC36A1 REXO2 PPOX ART4 SYNGR1 MRPS9 PLD1 GCHFR SPA17 PIGQ VWA5A ATF5 E2F2 HBG2 HAGH CDC42BPA ADCK1 CXADR ANK1 CA2 TNFSF9 LRP11 TNNI3 CNRIP1 TMOD1 GDF15 VAT1 RHAG KLF1 PLEKHH3 AFG3L2 MST1 PCSK9 RNF123 RPS6KL1 EPOR RELN CCNE1 OSBP2 SLC6A8 DPCD BAALC SELENBP1 ADAMTS3 SCMH1 CEP152 TPGS2 FAM178B MYO1D TANC1 SLC4A1 LXN RNASE1 S100A3 LGR4 CALB2 BTRC MIMS2 TST SLC16A9 TFRC GYPA CTSL TPSG1 FAM89A SLC43A1 HLTF METAP2 MCAT TUBB6 TMEM98 APOC1 CMBL CADM3 HOXB5 ALAS2 GAD1 TMEM14B NAT14 CACHD1 HBA1 FGFR3 SYCP1 CBS ATG4A KMT5A UBAC1 TUBB2B GPT2 NCS1 METTL13 PMP22 LGALS7 EPCAM TRAPPC6B AQP2 HYAL3 PCK2 AMMECR1 ASS1 HES5 C1orf198 STX2 DCAF6 SLC25A21 NDFIP2 KRT19 KEL NFIA AK2 DNAAF5 TAC3 RASD1 SLC38A5 AHSP IFT122 MYH10 ATAD5 TGM2 NME4 SDC4 SLC25A39 PLEK2 PNMT SPTB PRKAB1 ABCC5 MICALL2 SNCAIP CRISP2 IGFL2 TMEM63B BSG TTLL12 FDXR EEF2K PSAT1 CELA2A TNFRSF19 AMHR2 CA1 RHOBTB3 GATA5 MPC2 IPO11 ALAD TRIB3 NHSL3 GAL LGALS7B MAOA GLRX5 SOCS2 ADD2 CDT1 MGST3 ASNS FKBP4 RNF222 ACAT1 HK1 GALNT5 KCNH2 ARV1 LONP1 ISYNA1 RUVBL2 KRT13 FHDC1 GPT GNA11 CD70 TSPAN5 A4GALT CA8 YPEL4 CPOX MRAP2 TACC2 TFDP1 DYNC2I2 PKLR KIT EXO1 BCAR1 E2F4 CTXN1 RDH10 CAPRIN2 OAT PLIN2 RAP1GAP GADD45GIP1 AEN ISOC2 CDC42EP4 FBXO7 SORBS1 MELK HSPA4L ARG2 TRAP1 IL40 AVPI1 CNKSR3 TPSD1 MIPEP TSC22D1 PHLDA3 MINPP1 BLVRB NSMCE2 ABCB10 CCDC34
Column: blood-2008-06-162958_TableS5.xls-specific-EB-Ensembl_Gene_ID
Caption: [Supplemental Appendix, Tables, and Figure]

Genes (275): GFUS GCHFR EPCAM HSPA4L KRT13 TPSD1 YPEL4 BCAR1 HES6 HK1 STX2 SACK1A RARRES1 TLCD4 KEL AMHR2 ASS1 TACC2 ART4 KCNH2 DNAAF5 TRAP1 ARG2 GNA11 DNAJA4 AEN MAOA UROS TANC1 FRMD4A SLC11A2 ABCC5 FDXR SPA17 EGFL8 HAGH GLRX5 EPB42 ELL2 PMP22 SLC43A1 ADD2 FKBP4 CACHD1 SLC36A1 HLTF NHSL3 TTLL12 APOC1 TFRC TUBB2B TPGS2 CPOX GPT LGALS7 TMEM98 ESPN DYNC2I2 ARHGAP23 GPT2 RAB3IL1 REXO2 TMEM14C GAD1 TST ATG4A BTRC BSG AVPI1 SYCP1 PRDX2 RPS6KL1 TMEM14B ARV1 CDC42BPA CTSL E2F2 ATF5 LONP1 MELK MST1 FAM89A OAT TNNI3 ALS2 FGFR3 SLC38A5 NCS1 HES5 IPO11 AFG3L2 ISOC2 RAP1GAP GADD45GIP1 RHOBTB3 A4GALT CA1 ADCK1 AQP1 TMOD1 SLC6A8 ALAS2 PCSK9 METAP2 PLD1 GSTT1 KANK2 RDH10 METTL13 PCK2 APOE HOXB5 TFDP1 LGR4 PSAT1 MPC2 MUC1 CCNE1 TPSB2 PLEK2 GYPC SDC4 PHLDA3 KIT MICALL2 H4C2 TSC22D1 FBXO7 KRT19 VAT1 SYNGR1 UBAC1 CEP152 ANK1 HBA1 MAGI1 DCAF6 PLVAP S100A3 NDFIP2 GAL CRISP2 SLC25A39 SPATA9 IFRD2 FECH RASD1 ATP1B2 HBA2 SREBF1 ATAD5 PIK3R2 CDT1 GYPB SLC16A9 TSPAN5 MYL4 MRPS9 IGFL2 TSPAN17 RNASE1 SCMH1 PKLR MRPS17 MYH10 PPME1 NFIA LEPR BAALC MIMS2 CXADR OSBP2 GDF15 ACSBG1 CA8 RUVBL2 HBZ SLC6A9 MIPEP CTXN1 SORBS1 DECR2 TRIM10 SELENBP1 AQP2 GYPE EPOR NSMCE2 TRIB3 TRAPPC6B TGM2 PIGQ IFT122 SPRED2 CLCN3 PNMT SLC25A21 CALB2 HIC2 ACAT1 CNRIP1 GALNT5 AMMECR1 HPS1 STRADB ENPP3 TNFRSF19 LXN EXO1 CCDC34 LRP11 MYB DYRK3 SPTB CD70 MEIOB HBQ1 PRKAB1 VWA5A CBS RELN ASNS SLC2A1 PLEKHH3 KMT5A RHD TAC3 C1orf198 MGST3 ABCB10 OSBPL6 SNCAIP MINPP1 ADAMTS3 ERMAP TUBB6 ACKR1 GATA5 ARL4A MCAT TPSG1 MRAP2 HEBP1 ESRRG SLC4A1 PPOX BLVRB GYPA AHSP CAPRIN2 NAT14 MYO1D CA2 HMBS CMBL PLIN2 TMEM74B ALAD TMEM63B H4C5 AK2 SOCS2 H4C14 RHAG EEF2K MPST SEC22C TNFSF9 RFESD CDC42EP4 E2F4 KLF1 HBE1 RNF123 PRG2
Column: blood-2008-06-162958_TableS5.xls-specific-EB-External_Gene_ID
Caption: [Supplemental Appendix, Tables, and Figure]

Genes (236): DIPK1B SLC37A1 IRX3 TLCD5 DCBLD2 LRRC32 NLK CD109 DENND2C VEGFC MAP1A SPR SERPINE2 PRTFDC1 ITPKA TM7SF2 EXOC3L4 PDGFC MEIS1 GCSAML CPXM1 EGF RBPMS2 CKB ITGB5 MYLK ITGA2 TTC27 SLC44A1 TPM4 TSLIG3A LIMS1 DNAAF3 ABHD16A ABHD4 DKK1 THUMPD2 TWSG1 PDIA5 XYLT2 CEP55 HMGN1 NREP ANGPT1 ASAP2 ZFPM2 L3HYPDH SNCA DNAJC12 TCEAL1 FUT8 PLA2G3 PBX1 LRRC8B ELOVL7 VCL THBS1 NAA38 TSPAN9 AIF1L SLC30A5 RSU1 TCEAL4 ACCS CARMIL1 NDUFAF3 MMRN1 TRPC6 TCEAL9 MECOM PLCH1 GAMT MAPK12 ALOX12 HACD1 FERMT2 DNM3 STXBP5 ADCY6 FUNDC1 FABP5 PPIC LGALSL GUCY1A1 LAMB2 P2RY1 MYEOV PLA2G4A HYAL3 RAB27B DYNLT5 ARMCX1 NFIB ALDH7A1 DDAH1 CTDSPL GET1 SAMD14 VWF LRP8 FNBP1L SH3PXD2A CSRP1 SH3GL3 HGD PTGER3 CTTNBP2 CXCL2 GOLT1B DEPTOR PROSER2 PDE8B SALL2 ST3GAL3 FERMT3 BAMBI PDE5A CMTM5 TGFB1I1 ARHGAP18 ITGA8 RYR2 MYOZ3 PPFIBP1 STARD8 DPPA4 TMSB15B MED12L KLHL42 EMILIN1 PSTPIP2 SPX FAM171A1 FAIM PTGS1 GSTM5 KIF2A DOCK1 WFDC1 UBE2C CAV2 PCYOX1L CALD1 NT5M LAPTM4B NEK6 VANGL2 SLC16A10 EFHC2 RAB33A MANF SPNS1 PRICKLE2 ISCA1 HSD17B14 PHLDB1 TPM2 DAAM1 PLPP7 RAC3 LTBP1 ALG10B RAB38 PLOD2 CYYR1 DAD1 SUCNR1 LY6G6F MEX3B DEPDC1 ABCC4 COL24A1 FREM1 WNT11 GCNT1 PRKACB DNMT3B ESAM WASF3 F2R RAB3C ATP2C1 SV2A CLEC1B UBASH3B FCER1A TMEM45A C1orf56 CCND1 MARCHF4 LDLRAD4 BEX1 P2RX1 LGMN ASB9 AKAP19 TMEM163 TMSB15A RASA1 SIAE DNM1L SMAD6 PIMREG SLC35D3 SELP ILK GP6 PHTF1 FKBP14 MYCN SMTN MYOM1 GP9 F2RL2 CPA3 RRN3 INKA1 RTN2 FHOD1 CAPN11 PLEK ITGA2B GUCY1B1 ARHGAP21 DTD1 GJA4 DLK1 MAOB TEAD4 C5 PPP1R14A WRNIP1 SLC24A3 C3orf52 SRC CPB1
Column: blood-2008-06-162958_TableS5.xls-specific-MK-Ensembl_Gene_ID
Caption: [Supplemental Appendix, Tables, and Figure]

Genes (241): PIMREG TPM4 BEX1 MAPK12 RAB38 SLC24A3 ROBO3 MMRN1 ADCY6 TCEAL1 L3HYPDH THUMPD2 DNM3 NEK6 PBX1 CYYR1 ITGA2 LAPTM4B FKBP14 CCND1 MYLK MECOM VEGFC ARHGAP18 SLC30A5 TTC27 SMAD6 ALOX12 FAM171A1 ALDH7A1 NDN FAIM SAMD14 MED12L LRRFIP2 LRRC32 SPX GOLT1B TCEAL4 MEIS1 WFDC1 CKB P2RX1 ATP2C1 SRC TRPC6 TSPAN9 PLA2G4A SALL2 MLLT11 LRP8 NPR3 FUNDC1 PHLDB1 DENND2C PPP1R14A RTN2 DNAJC12 F2RL2 VWF MYCN NT5M SIAE GET1 GSTM5 ALG10B GUCY1B1 KLHL42 DLK1 HACD1 CPXM1 CAPN11 SH3GL3 RRN3 ITGA8 PHTF1 CSRP1 MYOM1 RBPMS2 GP6 SNCA CXCL2 PDE5A PRKACB NLK IFRD2 SV2A MPL WRNIP1 NAA38 INKA1 DDAH1 VANGL2 TLCD5 IRX3 CEP55 TM7SF2 PLCH1 FNBP1L MYOZ3 LRRC8B PPFIBP1 TWSG1 DYNLT5 CTTNBP2 PTGER3 LGMN GJA4 ELOVL7 CPA3 DNM1L PDE8B DKK1 ABHD4 RAB3C BAMBI MEX3B SMTN DCBLD2 PRTFDC1 DNMT3B ABCC4 ITPKA GP5 LIMS1 THBS1 EXOC3L2 C5 EFHC2 ARMCX1 VCL DAAM1 RASA1 GCNT1 TEAD4 TBXA2R CARMIL1 PLA2G3 TSLIG3A F2R LTBP1 DTD1 EMILIN1 ANGPT1 PDGFC SLC16A10 LAT SLC44A1 WNT11 SUCNR1 NFIB SHANK3 SPR SH3PXD2A ILK CLEC1B PLPP7 ITGA2B HSD17B14 TGFB1I1 RYR2 CMTM5 ABHD16A NDUFAF3 STARD8 KIF2A ASB9 GCSAML GP1BB C3orf52 EXOC3L4 TMEM163 XYLT2 NREP MYEOV SELP ASAP2 DOCK1 MAP1A RSU1 AIF1L UBE2C ESAM WASF3 COL24A1 FHOD1 MANF SLC35D3 DIPK1B CTDSPL ITGB5 RAB27B FERMT2 MAOB PCYOX1L DNAAF3 SERPINE2 GAMT ARHGAP21 TCEAL9 LDLRAD4 DAD1 CD109 HGD PTGS1 LAMB2 ISCA1 TPM2 PROSER2 STXBP5 EGF ST3GAL3 RAC3 MGLL PLOD2 GP9 FUT8 FCER1A SLC37A1 PDIA5 DEPDC1 PRICKLE2 HMGN1 PLEK PSTPIP2 PPIC CPB1 FREM1 CAV2 GP1BA SLC8A3 P2RY1 CALD1 GUCY1A1 LY6G6D FABP5 DEPTOR ZFPM2 DPPA4 TMEM45A RAB33A
Column: blood-2008-06-162958_TableS5.xls-specific-MK-External_Gene_ID
Caption: [Supplemental Appendix, Tables, and Figure]

Paper: PMC2680378
